Paper: PMC3912984
Gene lists read by software from the paper's tables and supplementary files (Rummagene). Names were converted to human gene symbols, whatever the organism studied; row order is not kept.

Column: fneng-07-00002.nxml--Rat_no; fneng-07-00002.nxml--Rat_No
Caption: of the animals and at most involved two cell layers surrounding electrode tracks (Table **2**)  HistopathologyF11F12F13F14F15F9F10F2F4F6F7F8
Genes (8): ATP5PF, F10, F11, F12, F2, F7, F8, F9
